Gene lists read by software from the paper's tables and supplementary files (Rummagene). Names were converted to human gene symbols, whatever the organism studied; row order is not kept.

Genes (5): CCR2, CCR5, CXCR3, CXCR4, PECAM1
Column: 1742-2094-11-23.nxml--Antigen
Caption: the macrophages were labelled for 1 h at room temperature with primary antibody (Table **2**)  Antibodies used for FACS analysisCD31VLA-4CCR2CXCR3CXCR4CCR5Isotype control

Paper: PMC3937114
